Paper: PMC7200155
Source: Rummagene, which extracts columns of genes from supplementary tables. Genes are given as human symbols even where the study used another organism, and not in the table's order.

Column: elife-54257-fig4-figsupp1-data1.txt--Symbol
Caption: IL-4Rα-mediated transcriptional networks of bone marrow-derived EPCs
Genes (1764): AANAT, ABCA9, ABCG1, ABHD17C, ABHD2, ABI1, ABRACL, ACAA1, ACACA, ACADSB, ACAT1, ACAT2, ACO2, ACOD1, ACOT7, ACP1, ACRBP, ACSM1, ACSS1, ACTN4, ACTR10, ACTR2, ACTR3, ACTR6, ADAM10, ADAM12, ADAM15, ADAM17, ADAM23, ADAM8, ADAMDEC1, ADAMTS5, ADAMTS6, ADAMTSL5, ADCK1, ADH7, ADK, ADSS2, AEN, AGGF1, AGPAT1, AHDC1, AHNAK, AHR, AIF1, AK2, AK4, AKAP19, AKIRIN2, AKR1B1, ALDH1A1, ALDH3A1, ALDH9A1, ALOX15, AMBP, AMD1, AMOTL2, AMY2A, ANAPC11, ANAPC13, ANGPTL8, ANKH, ANKRD13A, ANKRD33B, ANKRD9, ANKUB1, ANPEP, ANXA1, ANXA2, ANXA4, ANXA6, ANXA7, AOC3, AP1G1, AP2M1, APEX2, APH1B, APLP2, APOA2, APOA4, APOA5, APOD, APOE, APOLD1, APP, AQP3, ARAP3, ARF3, ARF5, ARG1, ARHGAP28, ARHGEF2, ARL1, ARL15, ARMC10, ARMH3, ARPC1B, ARPC5, ARPP21, ASAP1, ASIC2, ASNS, ASPNAT, ASPRV1, ATAD1, ATF1, ATF2, ATF4, ATF5, ATF7IP, ATG4B, ATIC, ATM, ATOX1, ATP2B4, ATP5F1A, ATP5F1B, ATP5F1C, ATP5MC1, ATP5MC2, ATP5MC3, ATP5MF, ATP5MG, ATP5MJ, ATP5PB, ATP5PO, ATP6AP2, ATP6V0A2, ATP6V1A, ATP6V1D, ATXN7L1, AUH, AURKA, B3GNT5, B3GNT8, B4GALT4, BABAM1, BAG1, BAG3, BAIAP2L2, BAK1, BANF1, BARD1, BATF3, BCAR1, BCAS2, BCL2A1, BCS1L, BDH1, BEGAIN, BEND4, BGLAP, BHMT, BLNK, BLVRB, BMF, BMP1, BMP10, BMP4, BMX, BNC2, BNIP2, BNIP3L, BOD1, BOLA3, BRAT1, BRD3, BRPF1, BTF3, BUB1, BUD23, BZW1, C11orf58, C17orf78, C1QBP, C1QTNF1, C1QTNF3, C1R, C1orf174, C1orf52, C20orf202, C21orf91, C3, C4orf36, C5AR2, C5orf22, CA11, CA4, CACHD1, CACNA1F, CACNA1S, CALHM4, CALML5, CALY, CAMK2A, CAMK2G, CAMKK2, CANX, CAPN12, CAPN2, CAPRIN2, CARHSP1, CASD1, CASP6, CASP9, CASZ1, CATSPERH, CBLB, CBX1, CCDC107, CCDC142, CCDC188, CCDC71L, CCL1, CCL17, CCL2, CCL21, CCL22, CCL24, CCL3L3, CCNE1, CCNK, CCR10, CCR6, CCR7, CCRL2, CCSER1, CCT5, CCT6B, CD14, CD151, CD164, CD209, CD27, CD300LB, CD34, CD36, CD3E, CD4, CD40, CD48, CD9, CDC14A, CDC26, CDC42SE2, CDC50A, CDH1, CDH13, CDHR3, CDK14, CDK2AP1, CDK2AP2, CDK4, CDKN1A, CDKN2B, CDV3, CEACAM20, CEBPB, CELF2, CENPP, CENPQ, CENPT, CENPX, CEP15, CERK, CERS5, CETN1, CFAP43, CFAP65, CH25H, CHCHD10, CHCHD2, CHCHD3, CHI3L1, CHKB, CHM, CHMP4B, CHMP7, CHN2, CHP1, CHRM4, CHRNA4, CHRNA9, CHSY1, CHTF8, CIAO2A, CIITA, CIMAP1A, CIPC, CISH, CITED2, CKAP4, CKLF, CKS1B, CLCN7, CLDN1, CLDN9, CLDND1, CLEC10A, CLEC4G, CLEC4M, CLEC7A, CLIC4, CLINT1, CLN5, CLNS1A, CLTA, CLTC, CLUH, CMTM3, CNBD2, CNBP, CNEP1R1, CNIH1, CNIH2, CNIH4, CNR1, COA5, COG8, COL12A1, COL16A1, COL9A2, COMMD3, COMMD7, COMP, COPB1, COPS7A, COPS9, COPZ1, COQ10B, COQ4, COX14, COX17, COX20, COX4I2, COX5A, COX6B1, COX7A2, COX7B, COX8A, COXFA4, COXFA4L3, CPA3, CPEB1, CPLX2, CPNE5, CPOX, CRABP2, CREG2, CRELD2, CRIP1, CRISPLD2, CRK, CRYBA4, CRYBG1, CRYGA, CRYGD, CS, CSF1, CSNK1D, CSNK2B, CSPP1, CST7, CSTF2, CTRC, CTSB, CTSC, CTSG, CTSK, CTSW, CUL4A, CUTA, CWC15, CX3CR1, CXCL2, CXCR2, CYB5R4, CYCS, CYP1B1, CYP21A2, CYP2C8, CYP4A11, CYP4F2, CYRIA, CZIB, D2HGDH, DACH1, DAGLB, DAP, DAZAP2, DBI, DCBLD1, DCSTAMP, DCTN3, DCTN5, DCXR, DDB1, DDN, DDT, DDX21, DDX39A, DDX5, DECR1, DERL2, DEUP1, DHX29, DLGAP3, DMAC1, DMRT3, DNA2, DNAAF6, DNAH17, DNAJB9, DNAJC9, DOCK1, DOCK6, DOK2, DOK6, DOLPP1, DPF1, DPM3, DPYSL2, DRC10, DRC3, DRC5, DUSP15, DUSP2, DUSP29, DUSP3, DUSP7, DYNLRB1, DYNLT3, DYRK1B, DZIP1, EBF4, EBNA1BP2, ECHDC2, EDEM2, EDN1, EEF1D, EEF1E1, EEF1G, EFCAB9, EFL1, EGR2, EHD4, EIF1AD, EIF1AY, EIF2A, EIF2S1, EIF2S2, EIF3B, EIF3J, EIF3K, EIF3L, EIF4E, EIF4H, ELAPOR1, ELAVL3, ELOC, ELOVL5, ELP5, EMC4, EMD, EMG1, EMP2, ENHO, ENTPD4, ENY2, EPCAM, EPHA6, EPHB6, EPN3, ERC1, ERCC1, ERG28, ERH, ERICH5, ERICH6, ERMAP, ERMARD, ERMN, ERO1A, ERVFRD-1, ETFA, ETFB, ETV3, ETV4, EVPL, EXO5, EXOSC7, EZR, F10, F13A1, FAAP100, FABP5, FADS3, FAM124A, FAM178B, FAM20B, FAM20C, FAM216B, FAM217A, FAM228B, FAM53B, FASLG, FAT2, FAT3, FBLN7, FBP1, FBXL5, FBXO2, FBXO34, FBXW10, FBXW11, FCGRT, FDPS, FEM1B, FEZF1, FGF1, FGF13, FGFR1, FGFR1OP2, FH, FIGNL1, FIS1, FKBP11, FKBP1A, FKBP2, FLNA, FLRT2, FLRT3, FLT3LG, FMC1, FMO1, FMOD, FOXO3, FRAT2, FREM2, FRMD4B, FRS3, FUNDC2, FURIN, FYB1, FYRD1, FZD5, G3BP1, G6PC3, GABARAP, GABRB2, GALNT11, GALNT18, GAPT, GARIN5A, GAS7, GAST, GATM, GBP5, GBP6, GCM1, GCM2, GDF1, GFPT1, GFRA2, GFRA4, GFY, GHITM, GIMAP1, GIMAP4, GIPC1, GJB1, GLDC, GLRX, GLRX2, GLS, GLUL, GM2A, GMCL1, GMEB1, GMNN, GNAQ, GNB2, GNG5, GNL2, GOLGA2, GOLGA7, GOLGB1, GOLIM4, GOLPH3, GOT1, GPA33, GPAT2, GPC4, GPD1L, GPR156, GPR157, GPR161, GPR61, GPRC5C, GPRIN2, GPS1, GRAMD2B, GRAMD4, GRIN2B, GRIP1, GRPEL1, GRWD1, GRXCR1, GSPT1, GSTM1, GUCY2D, GZMA, GZMK, H1-2, H2AC6, H2AC7, H2BC10, H3C7, H4C1, H4C2, H4C6, H4C8, HACD2, HADHB, HAP1, HAPLN3, HAUS8, HBG2, HCAR2, HEBP2, HEMK1, HERPUD1, HES7, HFE, HGH1, HIBADH, HIC2, HIKESHI, HINT1, HIPK3, HIPK4, HLA-DMB, HM13, HMCES, HMGCS1, HMGN1, HNRNPA0, HNRNPAB, HNRNPF, HNRNPLL, HNRNPR, HOMER3, HOPX, HOXD12, HPRT1, HR, HRH3, HRH4, HS3ST1, HSD17B14, HSP90AA1, HSP90B1, HSPA4, HSPA5, HSPD1, HSPE1, HSPH1, HTR2B, HTR7, HVCN1, HYDIN, HYPK, ICA1L, ICMT, ID3, IDI1, IER3, IER3IP1, IFI16, IFI30, IFIT3, IFITM3, IFNA4, IGDCC3, IGF1, IGF2R, IGHMBP2, IL11RA, IL13RA1, IL18, IL1R2, IL27, IL4R, IL9R, ILKAP, IMMP1L, IMP3, IMPDH2, INA, INHBA, INTS14, IRF1, IRF2, IRF4, IRF5, IRF6, IRF7, ITGAL, ITGAX, ITGB1BP1, ITGB3, ITPRIPL1, JAK2, JAM2, JMJD1C, JPT2, JRKL, JUND, KASH5, KATNIP, KCNA7, KCNC3, KCND1, KCNG2, KCNH3, KCNH7, KCNJ15, KCNJ4, KCNK16, KCTD15, KCTD20, KDM2B, KDM8, KGD4, KHDC1L, KHDRBS1, KIAA1549L, KIF12, KIF17, KIF18B, KIF19, KIF20B, KIF3A, KIRREL1, KIRREL3, KLF7, KLF8, KLHDC7B, KLHL13, KLHL18, KLHL32, KLK11, KLK15, KLK3, KMO, KNSTRN, KPNA4, KRIT1, KRT16, KRT24, KRT26, KRT79, KRTAP10-7, KRTAP12-2, KRTAP20-2, KRTCAP2, KSR2, KYAT1, LAMP2, LAMTOR5, LARP1, LARP4, LARS1, LBH, LCK, LCN12, LCN6, LDAF1, LDHA, LDLR, LEPROT, LGALS1, LGMN, LGR6, LHFPL2, LIFR, LIM2, LIN28A, LIN52, LIPT2, LIX1L, LMAN1, LMAN2, LMNA, LMX1B, LONP2, LOXL2, LOXL3, LPAR6, LPIN2, LPL, LPXN, LRFN3, LRP3, LRPPRC, LRRC27, LRRC36, LRRC38, LRRC47, LRTOMT, LSAMP, LSM2, LSM5, LSM6, LSM7, LURAP1L, LY96, LYPD5, MAB21L3, MACROH2A1, MAD1L1, MAF, MAFF, MAGEL2, MAGI2, MAGOH, MALT1, MAN1A2, MANF, MANSC1, MAP2K4, MAP3K20, MAP6, MAP7D1, MAP9, MAPDA, MAPK1, MAPK1IP1L, MAPKAPK3, MAPKAPK5, MAPRE1, MARCHF8, MARCHF9, MARCO, MARS1, MAX, MCCC2, MDFI, MDH2, MED10, MED15, MED8, MEMO1, METTL21C, METTL26, MEX3C, MFAP4, MGAT1, MGAT2, MGLL, MGRN1, MGST1, MICAL1, MICAL2, MICALL1, MICOS10, MICOS13, MICU1, MIF, MKX, MLF2, MMADHC, MMP12, MMP17, MMP19, MMP7, MOB4, MORF4L1, MOS, MPC1, MPDU1, MPHOSPH8, MPO, MPP3, MPPED1, MPV17L2, MRAS, MRC1, MRGPRE, MRPL16, MRPL18, MRPL20, MRPL21, MRPL23, MRPL3, MRPL30, MRPL33, MRPL34, MRPL38, MRPL39, MRPL48, MRPL51, MRPL52, MRPL54, MRPL57, MRPL58, MRPS18B, MRPS24, MRPS25, MRPS26, MRPS28, MRPS7, MRTFB, MS4A3, MS4A6A, MS4A7, MSH6, MSL3, MSX1, MSX2, MTCH1, MTCH2, MTERF1, MTF1, MTF2, MTG2, MTHFR, MTMR9, MTUS1, MUC13, MUC20, MUL1, MYADM, MYB, MYBBP1A, MYBPC1, MYC, MYCBP, MYL12B, MYL9, MYO18A, MYO18B, MYO1G, MYOZ3, MYRF, N4BP3, NAA20, NABP2, NAIF1, NALF1, NANOS3, NANS, NAP1L1, NAPB, NAT10, NAT14, NAV2, NBEAL2, NCAPG2, NCDN, NCKAP1, NCOR2, NDFIP1, NDN, NDUFA1, NDUFA12, NDUFA13, NDUFA5, NDUFA8, NDUFAB1, NDUFAF2, NDUFB1, NDUFB10, NDUFB11, NDUFB2, NDUFB4, NDUFB5, NDUFB6, NDUFB8, NDUFB9, NDUFC1, NDUFC2, NDUFS2, NDUFS3, NDUFS6, NDUFS7, NDUFV1, NDUFV3, NECAP2, NEDD8, NEK5, NELL2, NEURL1, NEURL3, NEUROD2, NF1, NFATC4, NFIL3, NFKB1, NFKBIB, NFKBIZ, NFU1, NGRN, NHERF2, NHSL3, NIBAN2, NIP7, NIPA2, NKTR, NKX3-2, NLRC5, NME2, NOC3L, NODAL, NOP10, NOTCH1, NPAS4, NPB, NPC1L1, NPFFR2, NPM1, NQO2, NR4A1, NRROS, NRTN, NSA2, NSD1, NSMAF, NT5C, NTN1, NTRK2, NUBP2, NUCKS1, NUCLEOLIN, NUDT11, NUDT15, NUDT2, NUDT4, NUF2, NUMB, NUP205, NUP62, NUP85, NUTF2, NXF1, NXT1, OCRL, OIT3, OLA1, OLFM1, OLR1, OMP, OPRL1, OR10A4, OR1I1, OR2T8, OR4D2, OR52L1, OR6B2, OR7D4, ORC6, ORMDL1, OSBPL5, OSBPL7, OSCAR, OSGEP, OSGIN2, OSTC, OSTF1, OSTM1, OTOG, OTULIN, OTX2, OXA1L, OXCT1, OXT, P2RX3, P2RX5, P2RY1, P2RY10, P2RY14, PABIR2, PACS1, PADI4, PAM, PAN3, PANX2, PARL, PARM1, PARP9, PATJ, PAX2, PAXX, PCBP1, PCBP2, PDAP1, PDCD1LG2, PDCD5, PDCD6IP, PDCL, PDCL3, PDF, PDGFA, PDGFB, PDGFRL, PDHB, PDIA3, PDIA4, PDIA6, PDP1, PEAR1, PEBP1, PECAM1, PEDS1, PEPD, PER1, PEX26, PFDN6, PFKFB4, PFKP, PGM3, PGRMC1, PHB1, PHC1, PHF11, PHF21A, PHGDH, PHLDB3, PI4K2A, PI4KA, PI4KB, PIGX, PIM3, PIN4, PIP5KL1, PITX3, PKD1L2, PKD1L3, PKP2, PLAU, PLB1, PLEKHA3, PLEKHF1, PLEKHO2, PLET1, PLPPR4, PLRG1, PLVAP, PLXDC2, PLXNA1, PLXND1, PNKD, PNLDC1, PNO1, PNRC1, POLR1B, POLR1D, POLR2C, POLR2G, POLR2I, POLR2K, POLR2L, POMP, POP7, POR, POU6F1, PPARG, PPFIBP1, PPIA, PPIC, PPID, PPM1G, PPM1M, PPP1R10, PPP1R11, PPP1R14B, PPP2CB, PPP2R3A, PPP3R1, PPP4R3B, PRDM11, PRDX3, PREB, PRELID1, PRELID3B, PRELP, PRF1, PRICKLE1, PRICKLE4, PRKCD, PRKCQ, PRKD2, PRMT6, PRNP, PROC, PROS1, PRPF31, PRR15, PRR29, PRSS27, PRSS37, PSENEN, PSMA2, PSMA3, PSMA6, PSMB10, PSMB5, PSMB6, PSMC2, PSMD1, PSMD14, PSMD4, PSMG2, PSMG3, PTBP1, PTCD2, PTGDS, PTGER3, PTGES3, PTGIR, PTGS1, PTPDC1, PTPN2, PTPRA, PTPRE, PTPRJ, PTPRO, PUS7, PXDN, PYGO2, PYY, QRICH2, QSOX1, RAB11FIP3, RAB1B, RAB27B, RAB35, RAB3B, RAB3IL1, RAB5B, RAB5C, RAB5IF, RAB6A, RAB8A, RABGAP1, RABGGTB, RAC1, RAI14, RALGAPA2, RALGDS, RAMP3, RAN, RANBP1, RAPSN, RARA, RASGEF1C, RASGRP2, RBBP7, RBFOX1, RBIS, RBM12, RBM14, RBM3, RBM45, RBMS1, RBP3, RBP4, RBPJL, RBPMS, RCC1, RCCD1, RECK, REEP6, REXO4, RFTN1, RGL1, RGS1, RGS10, RGS19, RGS6, RHBDF2, RHOA, RHOJ, RIPK2, RIT1, RITA1, RNASE10, RNASE2, RNASE4, RNASE6, RNF181, RNF19B, RNF213, RNF224, RNF41, RNF44, RNF7, RNFT1, ROMO1, RPA2, RPL10A, RPL13A, RPL14, RPL22, RPL27, RPL3, RPL35, RPL38, RPL39, RPL7A, RPL8, RPL9, RPS2, RPS24, RPS27L, RPS3, RPS5, RPS8, RPUSD2, RRAGA, RRM2, RRM2B, RRN3, RRP7A, RTBDN, RTF2, RTL6, S100A4, S100A6, SAAL1, SAC3D1, SACK1A, SACM1L, SAFB, SAP18, SAR1A, SAV1, SAXO5, SBK3, SCAND1, SCARA3, SCIMP, SCN1A, SCN3A, SCN3B, SCPEP1, SCUBE2, SDC4, SDHA, SDHB, SDHC, SDHD, SDK1, SDS, SDSL, SEC11C, SEC23A, SEC31A, SEC61A1, SEC61A2, SEC61B, SEC61G, SELENOF, SELENOH, SELENOK, SELENOT, SEM1, SEMA6D, SENP3, SEPTIN1, SEPTIN11, SEPTIN12, SEPTIN3, SEPTIN8, SERINC4, SERPINA1, SERPINF1, SET, SETX, SF3A3, SF3B4, SF3B6, SFR1, SFT2D2, SGCA, SGIP1, SGPL1, SH2D6, SH3BGRL2, SH3BGRL3, SH3GLB1, SHANK3, SIPA1L1, SIPA1L3, SIRT4, SIVA1, SIX1, SKIC8, SLA2, SLC16A1, SLC1A5, SLC22A13, SLC22A25, SLC24A3, SLC25A24, SLC25A34, SLC25A46, SLC25A47, SLC27A3, SLC28A1, SLC2A1, SLC2A10, SLC2A13, SLC30A4, SLC31A2, SLC32A1, SLC35F5, SLC35G6, SLC39A1, SLC39A6, SLC39A7, SLC45A3, SLC46A3, SLC48A1, SLC4A8, SLC52A3, SLC5A10, SLC5A5, SLC66A3, SLC7A5, SLC7A7, SLC7A8, SLC9A6, SLC9B1, SLCO4A1, SLFN5, SLIRP, SMAP2, SMARCC1, SMC1A, SMC4, SMIM13, SMIM19, SMIM20, SMU1, SNAP23, SNCA, SND1, SNRNP27, SNRPD1, SNRPF, SNTA1, SNTB1, SNU13, SNX1, SNX8, SOCS1, SOCS2, SOCS7, SOFU1, SORBS1, SORCS1, SOS1, SOX13, SP110, SP2, SP4, SPATS2L, SPCS1, SPCS2, SPCS3, SPEG, SPINK5, SPMIP6, SPPL2A, SPRY2, SPSB4, SPTAN1, SPTBN1, SPTSSA, SQLE, SQOR, SQSTM1, SRM, SRP14, SRP19, SRP9, SRPX, SRPX2, SRSF4, SRSF7, SRSF9, SRXN1, SS18, SS18L2, SSBP1, SSR1, SSR3, ST3GAL1, ST7, ST8SIA1, STAG1, STAM2, STAMBPL1, STAP2, STARD7, STAT5A, STMN1, STMN3, STON1, STOX2, STT3B, STX3, STXBP4, STXBP6, SUGT1, SULT1C2, SUMO2, SURF4, SUSD3, SWI5, SYAP1, SYN1, SYNE1, SYNGR2, SYNM, SYNPO, SYT15, SYT6, TAAR9, TACC1, TAF10, TAF9, TAGLN2, TAL1, TAOK2, TAP2, TARDBP, TARM1, TAS2R14, TASL, TAT, TAX1BP3, TBC1D15, TBC1D21, TBC1D23, TBK1, TBX21, TBXAS1, TCAF1, TCEAL7, TCF3, TCF7L2, TCOF1, TDG, TEDC1, TENT5A, TEP1, TEPSIN, TERB2, TES, TESK1, TEX38, TEX44, TFAM, TFB2M, TFCP2, TFG, TFRC, TGFBR3L, TGM2, TGM3, THG1L, THOC7, THRAP3, THY1, TICAM1, TIMM10B, TIMM17A, TIMM23, TIMP4, TINAGL1, TIPE3, TLX1, TM9SF2, TMA7, TMBIM1, TMC8, TMED10, TMED3, TMED5, TMED9, TMEM109, TMEM116, TMEM126A, TMEM177, TMEM198, TMEM200C, TMEM234, TMEM256, TMEM39A, TMEM50A, TMEM59, TMEM72, TMOD4, TMPO, TNFAIP3, TNPO1, TNRC6A, TNS3, TOM1, TOM1L2, TOMM20, TOMM6, TOMM7, TOP1, TOP3A, TP53I11, TP53I13, TP73, TPR, TRA2B, TRAF2, TRAM1, TRAPPC1, TRAPPC4, TRAPPC9, TRERF1, TRIB1, TRIM27, TRIM35, TRIM44, TRIM5, TRIM65, TRIM71, TRIR, TRMT1L, TRNP1, TRPM5, TRPM7, TRPM8, TSC22D4, TSEN54, TSG101, TSPAN18, TSPAN3, TSPAN33, TSPO, TSPO2, TSTD2, TTC16, TTC21B, TTYH3, TUBA1A, TUBA8, TUBB6, TUBG2, TUFM, TXNDC17, TXNL4A, TXNRD3, TYR, UACA, UAP1, UBA1, UBAC1, UBE2A, UBE2C, UBE2E1, UBE2F, UBE2I, UBE2J1, UBE2V1, UBE2V2, UBE2Z, UBL3, UBL4A, UCK1, UCK2, UGGT2, UGT1A6, UHMK1, ULK3, ULK4, UNC5C, UNC93A, UPP1, UQCC2, UQCR10, UQCR11, UQCRB, UQCRC1, UQCRC2, UQCRFS1, UQCRHL, UQCRQ, USH1G, USP10, USP14, USP50, VAMP7, VAPA, VAPB, VAT1, VBP1, VCPKMT, VDAC1, VHL, VMA22, VPS26A, VPS52, VRK1, VSIG1, VTI1A, WAC, WASF3, WDFY4, WDR20, WDR46, WDR53, WDR86, WNT1, WNT16, WNT5B, WSB2, WWP2, XBP1, XPA, XPO1, XRN2, XTBD1, YBX3, YIPF1, YWHAE, YWHAQ, ZBTB26, ZBTB7B, ZC3H10, ZC3H7A, ZCCHC2, ZFYVE19, ZG16, ZGLP1, ZKSCAN1, ZMAT2, ZNF175, ZNF207, ZNF24, ZNF394, ZNF473, ZNF512, ZNF569, ZNF580, ZNF692, ZNF704, ZNF706, ZNF710, ZNF865, ZNHIT3, ZNRF2, ZPR1, ZSCAN21, ZSCAN30, ZSWIM9
